Gene lists read by software from the paper's tables and supplementary files (Rummagene). Names were converted to human gene symbols, whatever the organism studied; row order is not kept.

Genes (29): ABCA4 ARHGAP26 ASAP3 C12orf56 CENPV ESX1 FABP5 FLVCR1 GJA1 KCNK10 LAMA4 LIN28B LPL MTARC1 MYLIP PAQR5 PLIN2 PRR15 PYGM RASL10B SCD SDHAF3 SH3GL2 SHH TRDMT1 WDFY2 WNK4 ZNF280C ZNF878
Column: v1.xml-Table_1-Ensembl_Stable_ID; v1.xml-Table_1-Gene_name

Paper: PMC8026526
